Paper: PMC9569577
Source: Rummagene, which extracts columns of genes from supplementary tables. Genes are given as human symbols even where the study used another organism, and not in the table's order.

Column: ijms-23-11670.nxml--Gene
Caption: NAO and RVE/CD were not included. This resulted in a shortlist of 63 proteins (**Table 1**)  Deregulated plasma MEV protein shortlist in LACI patientsProtein Score 1FLIIDYNC1H1AP2B1BCHEUBA52MYLKCANXKLKB1KIF2ASLC2A1DIAPH1IQGAP2PIGRPECAM1GANABPROS1HPRHSP90B1ADD1FLOT2APOHVASPVTNCATATP5A1PZPFCGBPHPXTFRCPON1KNG1APOL1CD5LSTOMGP5C4BPAEPB42MSNITGB3LGALS3BPAPOA1EPB41APOEVCPSERPINA1LPAF5FCN3VWFIGHA1IGKCFGGHPTFSLC4A1FN1FGAFGBANK1IGHMSPTBSPTA1ALB
Genes (60): C4BPA KNG1 VWF AP2B1 APOE FCGBP SLC2A1 EPB42 SPTB SERPINA1 FLII DYNC1H1 PIGR HP HPX UBA52 ALB TF EPB41 ADD1 HSP90B1 ITGB3 FCN3 VASP GP5 DIAPH1 MYLK FN1 FGG IQGAP2 HPR ANK1 KLKB1 APOL1 PON1 CAT VCP STOM TFRC F5 FGA APOA1 FLOT2 LGALS3BP CANX CD5L APOH ATP5F1A SPTA1 VTN PZP FGB PROS1 PECAM1 LPA BCHE MSN SLC4A1 KIF2A GANAB
